Paper: PMC7399686
Gene lists read by software from the paper's tables and supplementary files (Rummagene). Names were converted to human gene symbols, whatever the organism studied; row order is not kept.

Column: 12035_2020_Article_1983.nxml--Gene
Caption: in RSTS neurons. By sorting the DEGs with a more stringent cutoff (padj < **1**)  RSTS top univocal URGs sorted into GO terms clustersAGTFAT4PDGFRANFIASALL1SMAD9OPTN*WNT4NOTCH1F3SEMA3F*ENC1RHOJ*CDH1*LRP1LAMA2PTPRM*DDR2LDLRAD4ISL1*PDZD2PLPP3ADRA2ALAMA4PLEKHG5CXCL16ERBB4SEMA5B*RPE65SLITRK6ADGRV1OLFM3JAG2NTSR1TTN*PRDM12PPARA*ABCG1SLITRK2AMIGO2PCDHA12PCDHGA11RANBP3LMYH7
Genes (35): AGT ENC1 FAT4 LRP1 MYH7 CXCL16 PDGFRA NOTCH1 RPE65 SLITRK6 ADGRV1 JAG2 SMAD9 PCDHGA11 LDLRAD4 ABCG1 LAMA2 SLITRK2 PLEKHG5 RANBP3L SALL1 ADRA2A NTSR1 PRDM12 ERBB4 PCDHA12 NFIA WNT4 LAMA4 F3 OLFM3 DDR2 AMIGO2 PDZD2 PLPP3
